Paper: PMC6589551
Gene lists read by software from the paper's tables and supplementary files (Rummagene). Names were converted to human gene symbols, whatever the organism studied; row order is not kept.

Column: dsz004.nxml--ChIP-ed_TF_TF_A
Caption: be detected from the YY1, MAZ, STAT3 and USF2 ChIP-seq data. As shown in **Table 3**  Detect CTCF motifs from YY1, MAZ, STAT3 and USF2 ChIP-seq of GM12878 cell lineYY1AllMAZSTAT3USF2
Genes (20): MYC, SP1, E2F4, MEF2C, GATA1, EGR1, CEBPB, SPI1, E2F1, NFYB, SRF, IRF4, STAT1, NRF1, NR2C2, CTCF, BRCA1, GATA2, ELF1, NFYA

Column: dsz004.nxml--Cooperative_TF_TF_B
Caption: be detected from the YY1, MAZ, STAT3 and USF2 ChIP-seq data. As shown in **Table 3**  Detect CTCF motifs from YY1, MAZ, STAT3 and USF2 ChIP-seq of GM12878 cell lineYY1AllMAZSTAT3USF2
Genes (14): ELF1, HSF1, YY1, HNF4A, SP1, IRF1, SPI1, MYC, SRF, TAL1, CEBPB, MAFF, BRCA1, STAT1
